Paper: PMC11861411
Source: Rummagene, which extracts columns of genes from supplementary tables. Genes are given as human symbols even where the study used another organism, and not in the table's order.

Column: 40291_2024_Article_759.nxml-Table_2-Gene_replacement_augmentation
Genes (26): GJB2, SLC17A8, OTOF, SYNE4, PCDH15, GJB6, NDP, KCNE1, ILDR1, SLC26A4, PJVK, TMPRSS3, USH1C, MYO7A, MSRB3, CLRN2, CLRN1, EPS8, TMC1, LHFPL5, USH1G, STRC, WHRN, CABP2, SLC26A5, KCNQ1
